Gene lists read by software from the paper's tables and supplementary files (Rummagene). Names were converted to human gene symbols, whatever the organism studied; row order is not kept.

Genes (10): IL4, IL17A, TLR2, TJP1, IL10, TLR4, HSPA1A, IL22, SOD1, GAPDH
Column: main.nxml--Gene
Caption: stress, immunity and gut integrity related markers was observed between diet and ambient temperature (**Table 5**)  Effect of dietary supplementation of Vit E/Se on relative mRNA abundance of oxidative stress, immunity, and gut integrity related genes in the jejunum of heat-stressed broiler chickens on d 35.1ItemHSP70HSP90TLR2TLR4IL-1βIL-4IL-10IL-17AIL-22TNFαiNOSIFNγOccludinZO-1

Genes (8): TJP1, IL22, IL17A, IL4, HSPA1A, IL10, TLR4, TLR2
Column: main.nxml--Unnamed_0

Paper: PMC9059080
